Paper: PMC4456391
Source: Rummagene, which extracts columns of genes from supplementary tables. Genes are given as human symbols even where the study used another organism, and not in the table's order.

Column: pone.0129164.s008.docx-0-Cytokine
Caption: under hypoxia conditions, while other factors, such as AGPT1 and CSF1, are unchanged (See **S2 Table**)  Comparative analysis of expression levels of factors produced by MSCs.(DOCX)  Click here for additional data file
Genes (17): ANGPT2, BMP2, BMP4, CSF1, FGF1, FGF2, HGF, IGF1, IL1A, IL6, MMP2, MMP9, NGF, TIMP1, TIMP2, TNF, VEGFA
